Source: Rummagene, which extracts columns of genes from supplementary tables. Genes are given as human symbols even where the study used another organism, and not in the table's order.

Genes (260): IAPP CIMIP1 SCN4A PLIN1 TMOD1 C6 MYPN PNLIP TUBA3D COX6A2 ELANE FYB2 PRR29 G0S2 XIRP1 TRARG1 SMPX ACE2 FBN3 CD36 UGT2B4 CIMAP1B HSPA12B GATA4 GATA6 LEP GCG EPB42 VRTN RBPMS2 TSPAN18 MEOX1 TXLNB LRRC2 NRAP TNNT3 CALCA CLEC3B JPH2 CRIP1 MYL2 SMCO1 TUBA8 KRT8 RPL3L OGN MYB FILIP1 RBM24 POPDC1 RBM20 HRC SYPL2 POPDC3 CLDN6 CIDEA FABP3 MB ENO3 GYPC MSLN LDLRAD1 ADPRHL1 ADIPOQ TRIM71 CCDC78 AHSP CSDC2 DNMT3B ACTN2 PLIN4 CSRP3 C14orf180 C4BPB EEF1A2 PPP1R3A ANKRD1 ITGB1BP2 S100A1 COL26A1 OBSCN MYH7B HJV TRIM55 TRIM54 CNN1 EGFL7 PSCA SCGB1A1 SMYD1 MTLN NEXN TCAP GRIP2 FHL2 MYZAP PLN NPPB MSMB CA4 CRIP2 OLFM4 LRRC10B PKLR SH3RF2 PPP1R14C TPM1 MYH6 CMYA5 PDK4 SLC25A4 UNC45B POPDC2 KRT14 BPIFB1 MYL12A CRIPTO MYL9 FABP4 PCOLCE2 MLIP ZFP42 PTRH1 XIRP2 KIF26A TPM2 ALOX15 TMEM182 NPPA C10orf71 AQP7 SYNPO2 EYA4 CFD CIDEC CD300LG IGF2BP1 HSPB3 RYR2 CORIN SLC2A4 APOA1 HSPB6 MAPKAPK3 GLYAT CFP MYBPC1 FBXO40 MYBPC3 PCSK9 DES TNNT2 HSPB2 HSPB7 ATP5F1D LDHD DPPA4 CKM TNNC1 LPL MUC16 DPT HPR HBM APOBEC2 SCGB3A1 TRIM63 IDH2 PNLIPRP1 CYP1A1 PACSIN3 ITGA7 MYLK3 COX7A1 FLNC LIN28A MYOZ2 APOB ASB2 KRT6C CKMT2 MAPK15 NIBAN1 SGCA NDUFS7 KLHL31 PKP2 LMOD3 PLPP7 ZSCAN10 MYO18B SGCG ACADS FSD2 MYL3 RASIP1 PRR15 CLPS TNMD LTBP4 TMEM190 EBF2 ART3 CCN5 ACTC1 MYL7 SALL4 ACTA1 KANK3 MS4A8 TNNI3 SYNPO2L PRTN3 TECRL PLPPR3 FITM1 LIMS2 MISP CYP2F1 TTN GPAT3 PGAM2 POU5F1 TMEM71 CAVIN4 ANKRD2 MYOCD MUC5AC SOX17 MYOM3 TNNT1 CASQ2 RILP MASP1 LDB3 MYOM1 HACD1 HSPB1 CCL20 CDT1 HAND2 NMRK2 MYOM2 APELA CAVIN3 PERM1 RAMP1 MYH7 LMOD2 SLC7A3 MCRIP2 SNTN PLCXD3 L1TD1 HBD GPD1 SLC5A1 LTB GSTA2 PLAC9
Column: ACEL-20-e13280-s008.xlsx-Table_S3_Related_to_Fig_S4-Unnamed_4
Caption: distribution of total counts among samples, which we used to remove low‐expressing samples (Figure **S1**)  Tables S1 and S12  Click here for additional data file

Genes (1241): ABCG4 TMEM35A DNER PMP2 ACBD7 OLIG1 SV2C TLCD3B MYEF2 DDB1 SHROOM3 PPIP5K1 GPR85 MTMR7 C1QC RPS6KL1 PCBP4 NRSN1 KDM5B CNTNAP2 GABRG1 ZNF385B PTMS ALMS1 ALDH1A2 SYT4 ANK2 NSG1 OTX2 MGP TEX9 TRPM3 TRNP1 GSG1 ZNF540 OXTR CCSAP MPPED2 PRUNE2 DNAJC6 CLSPN BEND5 ZNF91 DPYSL5 DPYSL3 ZNF382 SPEF1 ABCA4 ADAM19 GABRR1 DNAAF11 SPTBN5 TULP4 LRRC39 ZNF334 GPR12 MTCL1 KLHDC9 HSPA4L LRTM1 LSAMP ELOVL4 GNAT2 NGFR ZBTB34 C1QTNF3 RD3 PAQR4 RBP1 LRP2 RAB41 CFAP263 ELOVL2 SNAP25 ESPN H2BC5 FOXC1 CNGA1 SAMD14 SEMA3F MCF2L2 SPEF2 ZIC1 PPFIA2 KDR ZNF30 VTN NETO1 KIF1A SYDE2 TRIB2 CDH20 CSPG5 TMEM108 GDF11 FGF9 BRINP2 BBS5 KCNC2 MAP7 AIPL1 SYNGR1 CERKL ACSL6 ASTN1 CCDC136 PRAME CHI3L2 UNC5C CNNM4 MPP4 SLC16A14 SGIP1 SLC25A29 AHCYL2 LRRC49 NME5 DCST2 OPN1SW BMP7 CFI LRFN5 SPAG6 SCML1 RHCG HSD17B14 NT5E RSPH4A NEUROD4 ZNF736 CDK5R2 RHBDL3 ZNF594 UNC119 CELF6 NELL2 RNF182 AMER3 GOLGA7B P3H2 PHF24 FRMPD4 ST3GAL5 EPHA5 DNAH6 MEGF9 OGN RPS6KA6 KLHL14 MADD DENND2B CAMK1D PSRC1 MED12L ATP2B3 ERMN PAK5 LHFPL3 ADGRL3 RALYL DPF3 ATRNL1 SAMD5 TNIK KCNIP4 RGS9BP CFAP47 MINAR1 SLC15A2 SLC24A4 PLA2G4C GOLGA6L9 DPP10 EPHA3 DNAH9 SLC25A25 FSD1L SPTBN4 DNAI7 DACH1 CNKSR2 BCAN PLXDC1 MAPK8IP2 MAP2 RAB3IP CGNL1 JAM3 ASIC2 CLIP3 CACNA1G MYO3A MYO3B TBX2 GRK1 CDK20 SLAIN1 MAST1 CFAP91 LAMP5 LRRC46 RCBTB1 VSTM2B VWA3B OLFM3 TIGD4 MTFR1 CAMSAP1 TMEM196 FAXC CLASP2 BEX1 CFAP221 KCNJ9 PRCD SEMA7A ZSWIM5 CADM1 PLCH2 GRIA3 TP53BP2 BEST1 EYS CABP1 GRM6 GPR137C ANOS1 PHLPP2 CPNE6 SYT11 TRIM9 ST8SIA3 KLHDC8A PLA2G5 EML2 GRIA2 PLP1 SOX2 GRIK5 ERC2 CLUL1 CLSTN1 ZNF883 NEURL1 ZNF385A FAM135B TCEAL2 CFAP44 PHYHIPL EYA1 HNRNPU COL25A1 TAFA3 KLKB1 USH2A GPR160 LIX1 HOOK1 TRPV1 SHROOM2 CFAP70 UBAP1L MAPK4 EDIL3 SCN8A PLEKHB1 PCSK1N SYT1 SLC6A17 EPB41 PTPRZ1 SIX3 FZD3 CEP112 DRC11 ALG10B WHRN LNP1 USH1C SLC23A2 MAK ABHD17C KCNH8 NSG2 ENHO DIO2 GRIN2C PCDH15 COL28A1 BEND6 KIAA1549 LCA5 RDH12 CECR2 COX20 SRRM4 NEFM RUNDC3A GPX3 RHPN2 AIFM3 SH3GL2 BBS7 SLC4A10 BHLHE41 ABCA7 IGSF9 CASZ1 KLHL8 CACNA1I B3GAT1 FAM169A KCNN3 ST6GALNAC5 SAMD11 RGS9 IGSF11 NR2E1 RBP3 RAX SLC17A7 GPR158 SDR39U1 DCLK2 CHRNA3 ELAVL2 THSD7B AGAP1 RPH3A DLG4 DNAI1 IGSF9B GTF2IRD1 DNM3 DNAJC27 YPEL2 ROBO2 FBXL2 PRODH FRMPD1 ARK2C ACTL6B AGTPBP1 CCDC181 CTNNA2 ISL1 IFT81 INTU MPZ CHD7 ANK3 ARL3 NEFL CA2 PADI2 TCEAL5 GLB1L2 EFR3A CDKL2 KIAA1614 EML1 MEIS1 TRIM2 CCDC13 RELN MANEAL DPP6 PVALB GPM6A DIPK1C KCND1 TFAP2B ZNF608 H2BC21 BCO2 ARR3 UBE2QL1 TTR DSCAML1 STK32A COL22A1 HLF CEND1 TMCC2 HMGN1 DRC3 NHS MSI2 SFRP4 HYI TSPAN5 KCNJ13 NRXN3 MERTK ARMC9 MIF ITGA10 SV2B CA14 PLA2G2A RYR3 RABGEF1 GNB1 CLEC2L SMOC2 LSM11 SPON1 MATCAP2 EGFLAM PIP5K1B C3orf70 SLC4A8 ITGA8 SSX2IP DLGAP2 IMPDH1 TGFB2 ADAMTS3 SLC38A3 CLCN4 SLC25A27 COL8A2 RIMKLA FABP7 ANKRD37 MT1G SCN2A CDC42EP4 TMEM215 PKIB PDPN DNAAF19 LRRIQ1 PLCE1 BRSK2 KSR2 ESRRG KCNC3 SLC16A9 TSNAXIP1 AHI1 ITGB4 ZNF470 MCUR1 METRN USP2 SLC17A6 SLC1A3 TRIM36 NPHP1 DOP1A GNAT1 COL4A4 CTTNBP2 NOX4 HYDIN STRA6 FBXO22 RABL2B PPM1E RIMBP2 SAXO6 SLC2A1 ARL13B TULP1 SORCS1 PTH2R LRTOMT CPLX2 RARB LBHD1 WIF1 DPYSL4 TYRP1 HERC3 RTBDN ANKRD33B NPVF CNTN1 ZNF780B POU2F1 CTBP2 RPP25 SLC22A17 PCDHAC2 ADGRB3 TMEM8B GABRA3 SEC14L2 CRTAC1 PCP4 ENPP5 BBOF1 PTPRO ITGB8 SIAH1 BASP1 SLC60A1 CPLX3 UNC13B PLPP2 BBS2 PPP1R3C COL4A3 PLEKHA7 HS3ST3B1 LRIT1 GABRB2 CADPS SLC16A1 CDHR1 SYNPR MEGF10 TFAP2C OPALIN PTPRU MGARP PCGF2 JAKMIP2 CABP5 TRDN NCKAP5 LZTS3 PCBP3 DAPL1 NOL4L IMPG2 MOBP MTA2 SERPINI1 EFCAB6 LRP8 OPN1LW CA10 LRRC23 PDE6A NRIP3 FXYD3 MFAP3L CHD5 ELFN2 TMEM151A PARD6B MID1 RUFY3 GLMN TOX3 FRMD5 RNF157 LRRC4C ADAMTSL3 TMEM98 OPCML TOP2B CAMTA1 RTN1 TTC8 SLC24A1 CTSV TMEM145 TNR NT5C2 IGLON5 SV2A DNAH14 ICA1L TUB ZNF772 DNAH12 NR2E3 ACHE SYT9 ADD1 CACNA2D4 DDX25 KRABD2 PPP4R4 KIAA0825 RAB39B POU3F3 IFT22 GRIP1 SCN7A AMIGO2 NWD1 WLS ADARB2 CP LRIT3 ZMYND19 ENO2 GLS2 DTX3 KRT222 CRMP1 CDH12 NRL SLC7A14 NALCN FSTL5 HS3ST4 CFAP144 OGDHL VOPP1 CFAP54 JAKMIP1 STRIP2 FGD4 TF CRX GPR37 TLCD5 APOE SLC1A2 HES1 SLC24A2 REEP2 PCARE ZNF467 SIK1 ZNF253 AGPAT3 GABRA1 PRRT1 ABCG1 CELF4 NR1D1 GJB6 PRDM8 DEFB119 PMEL GNB5 WSCD2 DSCAM PPIL6 GPR37L1 LHFPL4 KIF27 P2RY1 PIEZO2 NRXN2 ENTREP1 ROM1 RP1L1 GSKIP TSPAN7 AMER2 MYOC BEX5 CALB1 VAT1L PFKFB4 RALGAPA1 CFAP65 NSF KIF21B MLC1 IL20RA NME1 PHC1 ST6GALNAC2 HKDC1 CRACD PCMTD2 ATP2B2 IFT172 BAMBI KCNJ2 KCNJ14 EPHA10 PFKFB2 GUCA1A AP3B2 ATP1B2 GLUL RALGPS2 SLC16A6 SERINC4 CCDC85C SEMA3A PTN SCRT1 ARSG RSPH1 MOK GNB3 GRIA4 TTC39C BMP3 GPR137B ADCY1 SLC6A15 DLG2 SOX8 VSX2 BEX2 CCSER1 LHX2 CELF3 ATP6V1G2 GRB10 GNAO1 GRIN1 ETNPPL RSKR GRM5 MDGA1 MDGA2 PDE6B CABP4 TFAP2A ASB13 RHO OMG HECW1 GPRIN1 ST18 LIN7A CNGB1 HUNK PDE6C ZNF483 MAP6 CACNA1F PTPN13 ILDR2 CROT TMEM231 CDS1 NR2F1 TUBB2B ST6GAL2 PPP1R3E PODXL SLN ST8SIA1 BRD3OS CNNM1 COL10A1 SPATA6 MEGF11 PENK LGI3 NDNF WDR31 GABBR2 KCNB1 WDR17 RNF150 PIH1D2 SNCB ELSPBP1 SLCO1A2 KIRREL3 PFKP GABRR2 FZD8 DGKB SCD5 ATCAY GABRB3 RDH10 NLK MYT1 SPAG8 COCH FHIP1A CFAP52 GUCA1B NIM1K NTNG2 SLC46A1 CHRNB2 BICDL1 CADM2 EXOC6 ATP13A4 KCNMA1 TCTN2 FGF11 DNAH2 CNGB3 SOWAHA TMPRSS3 SLC6A6 DRD1 TMEM232 FSTL4 ARHGAP42 SLC4A7 PODXL2 MDH1B CLEC4F STXBP1 ARL6 RPE65 ONECUT2 CORO2B IGDCC4 SLITRK1 TPD52 ABHD12B PACSIN1 ZIC5 GRM1 CCDC24 DYNC2H1 CADM3 CHRNA4 GNGT1 LY6H EPB41L5 FRMD4B CPLX4 NDP RPGRIP1 SH3TC2 FAM234B SNAP91 SLC35F1 SYNE2 CELF5 WDR35 NPTX1 RALGPS1 SEMA4B FRZB RCVRN SVOP RGS7 PDE6H RIC3 MYT1L ABCC5 ZNF844 RNFT2 NEUROD1 PSD2 SRGAP3 ATP1A3 BMPR1B PSD NAP1L3 GEM ZFR2 SCN1A PLEKHH1 LRRC37A3 STK35 CERS4 IFT70A DGKE ZNF432 PCP4L1 SEZ6 NEFH PRSS35 KATNIP LYPD6 DOC2B FAM124A BBS9 NEUROD2 ZNF875 DNAAF1 INA NDRG3 A2ML1 RIBC1 MYL5 OVCH2 CSRNP3 PPARGC1B SYN1 EML6 YPEL4 LMLN VASH1 EPHB1 MAB21L1 SLC39A12 ELAVL3 DOK5 TRPM1 NRG3 GRP GPR179 PIWIL1 H2AC6 SRRM3 GRIA1 SCRN1 SDR16C5 CFAP276 PDC FMN1 C16orf89 CROCC ACSBG1 CC2D2A PLLP UNC79 GGA2 GET1 SOX10 MYBPC1 GNAZ MREG SBSPON CDR2 SULF1 NXNL1 TRPC1 NKAIN3 DDC NPAS3 MYO6 GIPC3 EPB41L2 SLC4A5 BMP4 ZNF606 AQP4 TTLL5 VEGFA C12orf76 CACNG3 TTBK2 CFAP43 MAP7D2 PDE6G RS1 ANKRD33 GRAMD1B UNC80 BHLHE40 PRPH2 PTCH1 STON2 LENG8 PLAG1 GUCY2F GPM6B PRELID2 SLC2A11 KIF5C ZNF224 PRTG SCGB3A2 SAG TDRD7 CDHR3 CCK PI16 CKB GDAP1L1 SYP IER5L RASSF2 SLC1A7 BTBD8 CRABP1 TRMT9B SLCO4A1 DDT CATSPER2 PNMA2 HK2 LRIT2 RORB CCDC146 TMEM237 SLC12A5 PKP1 PAQR6 USP32 RP1 SAMD7 ECEL1 ATP8A2 UNC13A SYT2 MRNIP CNDP1 ZNF516 GRID2 KIF19 PKM STK33 COL23A1 KCNC1 STMN2 UBN2 TDRP PEX5L ZNF439 NTS RAB3A FAM222A ANO2 RGS16 VAMP2 SYNJ1 STX3 GNG13 MBD6 PROX1 RRH RTN4RL1 EPHA7 CFAP46 GUCA1C FAM161A DNAI4 LAPTM4B SLITRK2 ATP6V1B1 IGSF21 GUCY2D ADGRV1 TMEM130 COL11A1 KIF21A EGF GDF10 PLCH1 ARHGEF9 FHIT CEP164 GAD1 GOLGA1 RAX2 GABRG2 APLP1 BBS4 COL9A1 REEP6 KIF5A FBXO36 PCYT1B SORCS2 BBS12 SLITRK6 UNC5D ZNF782 L1CAM MAGI3 KLHL32 CCDC40 ABCC2 CXXC4 GPR173 NAPB OSBP2 CHN2 GRIK3 SPOCK3 TIGD1 CRB2 COL24A1 PNMA8A TMEFF2 GDAP1 ODAD1 SAMD15 CNTN4 PAPLN CAPS2 C1QB HCN1 CASQ1 ARHGEF26 CACNA1D GFAP EFR3B LRAT GALNT9 TCEAL3 F3 DNAH17 PPM1H ANGPTL7 COL9A2 SFMBT2 TAGLN3 HPCAL4 FAIM2 PTP4A3 SNX25 FAM227A NFASC GRTP1 VSX1 KBTBD11 FUT3 PAX6 TCEAL7 MT3 PTPRD BOC PPEF2 IMPG1 LIPG RDH8 TRH TTYH1 SCAPER SH3GL3 C11orf96 ESRRB ZNF596 ABAT IFT88 ANKS1B CACNG2 FMN2 FAIM CACNB2 NAP1L2 CPT1C KIF1B DTNBP1 ATP6V0A1 DNAH7 GIPR RGR PROM1 PRKCA NEB ZNF229 RIMS1 EVL TBC1D32 RIMS2 NOL4 LPCAT1 DIRAS2 RLBP1 PHLPP1 CUBN STAC2 ENKUR CRB1 SLC6A1 DNALI1 SMIM24 SLC2A12 CHD9 CACNA1A NBEA SLC6A9 ALDOC MPP2 SCAMP5 SLC13A3 GRIK2 RYR1 WDR62 CLHC1 LRP4 TJP2 CBLN2 DRP2 ZDHHC2 KCNV2 BCAS1 ARHGAP32 ZNF793 GABRG3 C1QA RAD54B CDH23 HPCA RANGRF KCTD7 PHYHD1 STXBP5L CCDC191 ELMOD1 FRMPD2 OSBPL6 ZBBX GRIK1 PCSK2 SULT4A1 PRIMA1 KCNJ10 CFAP90 DOK6 CYB5R2 GNGT2 DGKI SAXO2 DKK3 RXRG NKX2-1 MSI1 PLCD4 SARM1 ZBTB18 PPP2R2B NTNG1 ZNF365 CPEB1 VSTM2A GRAMD1C SLC8A3 LRP2BP KCNAB3 UNC13C LGALSL GRM3 SOX9 NKAIN2 SCN3B CFAP53 EML5 MYO7A DBP WNK3 CNTNAP4 RABL2A AMPH MT1F CLVS2 MYO5B LRTM2 GNG3 NEK10 ARL4D ZNF536 STMN4 NTM CALY FAM171B RAB26 COL2A1 MATCAP1 LRRTM4 NAT14 RANBP17
Column: ACEL-20-e13280-s008.xlsx-Table_S3_Related_to_Fig_S4-Unnamed_5
Caption: distribution of total counts among samples, which we used to remove low‐expressing samples (Figure **S1**)  Tables S1 and S12  Click here for additional data file

Genes (1648): KNG1 CYP2S1 REXO2 HSD11B1 OSTF1 NFE2 TCF7 IRF1 GUSB HK3 MCM7 GBP4 CLDN6 BID SELPLG HHEX DUOX2 IQGAP1 PARVA HMGA1 NRP1 ICAM3 C6 PALMD CMTM7 CBX2 ALB FMO3 TMEM140 CPN2 AGO2 TSC22D3 MED30 LTBR GNG5 HOXB2 ERAP2 ANKRD36B CYP4A11 ALOX5 ECM1 EPSTI1 INPP5D GYPC TRIM38 PTGS2 ITGB6 RAB13 CDA PLBD1 EGR2 SLC44A4 INHBA PLXND1 IL10RA PIK3R5 HSH2D CFP CCDC80 TNMD ADRA2A SCPEP1 ST14 TFPI DPYD TSHZ2 FES HMCN1 TXNDC17 IL10RB SYTL3 NCOA4 PDZK1IP1 STK10 ANTXR2 VNN2 PIEZO1 SERPINB8 HJURP CD8A THBS2 SH2D1A BCL2L12 FBN3 BIRC3 NCBP2AS2 GNG11 KCNK5 FHOD1 CKS1B RAC2 CAV1 AKR1B10 CD96 SRPX ADCY7 VCL ARHGDIB KRT7 COLGALT1 ANGPT1 CASP6 FGA MGST2 ZYX MCUB TMEM100 CD69 EMILIN2 PPP1R15A SPINT1 RASGRP2 ACACB NECTIN4 LMCD1 SCGN KANK4 FCGR2B EMP3 HLA-DQA1 SLAMF7 MAN2B1 LIPA PLAAT3 SALL4 PLAGL1 ELF3 G0S2 TACC3 MUC3A CCDC18 GCNT1 RNF166 MTHFD1 ZBTB16 ANO6 GIMAP2 FGL1 LPP SCGB1A1 ECM2 LRRFIP1 GPX2 PLVAP COL12A1 FNDC1 CX3CR1 SIGLEC1 SLC34A2 LILRB5 CCR5 NPPB FAM241A GPR183 TRIM22 ZNF593 NOSTRIN CA1 EBF1 CPA1 TPX2 FBN1 TNFRSF10D NOVA1 PLIN1 HBA1 TNS1 CSTA CD6 MYOF PTPN14 GPX1 ARHGAP11A SLC37A2 INS NCKAP1L CXCL10 CYBB GIMAP7 FOXN2 NBEAL2 RPLP1 MCTP1 PXDN EEPD1 TNFRSF1B IL2RB FYB1 STEAP3 ACSL1 PSMB9 PRSS8 NLRC3 KIFC1 ITGA4 CTSW SLC7A3 UPP1 TFR2 GBP3 MYDGF CD52 MTHFD2 BCL10 RGS2 GBP1 HLA-C RSPO3 ITGB1BP1 CTSB PDE1B CD300LG TOP1MT TACSTD2 ADAM8 PLEKHF1 CEP55 TRIM59 NPR3 CYTH4 DEPDC1 SYNGR2 SAMD9 RPL29 EHD2 CASP1 ARHGEF19 SLC36A1 NMI SACK1D GSTA1 GBP5 SNTN CIITA RGS1 TYROBP VTCN1 POLD1 SLC27A3 IRF5 ASS1 IMPDH2 LRG1 CD82 AHNAK RGS19 GPX7 RAB7B FNDC3B GMIP CMTM3 SNRPB CD36 LRR1 TMEM154 RBM47 USP18 LILRB3 IKBIP LPL PSD4 RSU1 P2RX4 GNLY MYO1G ORAI1 ASCC2 TNFRSF10B RPIA KLB CTSE PPL GINS4 LTBP1 PRR5 ANXA11 MMP1 KIAA0040 TNFSF10 RAB20 BOK EIF4EBP1 HLA-DRB5 ANGPTL4 GATA6 ABCB11 SYTL4 CPA2 SDCBP OTULINL ADAMTS10 LCP1 CCNB2 FSTL1 SCD LIF PTPN22 RASSF1 LVRN C1orf116 CASP10 ELF1 MSN CENPU UGT2A3 PTTG1 OAS3 HACD2 C8B SQOR ANO3 DCLRE1B COL5A2 RCC1 ADGRL4 TRIM21 HCAR2 LRRC15 NXT1 GCG COL5A1 ZNF600 PDE3B ITIH3 TNFRSF11B SBSN JUNB NMT2 UGP2 SLC25A37 MYADM BLVRB HAUS4 CALHM2 RNF125 PRG2 SLFN5 LAIR1 NPPA TGFBI MAP3K20 LIME1 NPL GRN PTGS1 ACTG2 ZNF430 CRTAP SSR2 S100A9 F11R RPL30 COPZ2 LAMB3 S100A4 CCN2 FCMR CIDEC NOD1 PLEK DSG2 TSKU TOP2A STAT5A IGFBP3 IL6 FABP4 RECQL4 IER2 ORMDL3 SCNN1B RUNX1 MIS18BP1 RBM38 ATP6V0E1 AQP9 GLRX FGF2 CEACAM1 UBE2C ANKRD29 GUCD1 IGF2BP1 CLSTN2 TMCO4 BTN3A2 BHMT2 CSF2RB SIX1 PPARG GIMAP6 PNP ELOVL1 CEACAM5 AADAC HLA-DQB1 TAGLN2 CPB1 PHETA2 NABP1 FLI1 OLFM4 REG1B SERPINB1 KRT80 MELTF C1orf115 ANPEP TTF2 PI3 TCF7L1 CTSG KIF23 PCK2 LDLRAD1 HADH MLKL RAP1B CLEC7A ASPNAT S100P TGIF1 MGST1 RPS6KA1 ICOS PRAG1 TALDO1 PPIC MAP2K3 AQP7 CDC50B ALOX5AP AIF1 SERPINB5 CDCP1 NUAK2 SERPINE1 GLYAT EMC3 PROC ANGPTL3 RHOG PRG4 RAPGEF3 MIF4GD ORM1 GNG2 ITGA1 PARP14 DENND1C BCL2A1 FGD2 HLA-B PARP12 SYK PLK4 CHEK2 PMM2 STK26 ZAP70 ALDH2 KYNU ARPC5 L1TD1 SOX4 CCN5 ANXA1 MME ADIPOQ CARD16 ZSCAN10 NOP10 GMPS OAS2 RNPEPL1 ITIH4 CYP26B1 PLAC8 GIMAP4 OLFML1 DSEL TMEM71 IFNAR2 DOCK8 MYL12A RNASE6 COL6A3 ESPL1 CILP BMPER SH3KBP1 TC2N FBP1 RPLP0 DOCK6 ARHGAP9 MXRA8 ANKRD44 SLC43A3 SLC4A1 IL32 AOAH TNIP2 SFRP1 CORO1A CHMP4C EXOSC5 ACAA1 TRIB3 DNMT3B MFNG PHLDB2 ST8SIA4 HCK DGKA PRR11 TP53 SOCS2 NIP7 AQP1 HELLS NCAPG PEMT ROBO4 DUSP2 CXCL6 CCNE1 ADH1C GYG2 SAMD9L DENND2D SLC51A TUBA1C FOXO1 SLC35C1 CD58 YDJC C12orf75 C3AR1 CCNDBP1 PSMA7 XIRP2 TREM1 MNDA MMP19 DCBLD1 ADGRE5 TMBIM1 MAP3K7CL TRARG1 AKR1C1 CD48 MYO1F TIMP4 SMCO4 C1QTNF1 IFIT2 EPHA1 STEAP4 F2R TAGAP ABCC3 OSTC UBD IL2RA PSMB1 ITGA5 POLD4 ASPN VGLL3 PDGFB MPP1 DOCK2 BST1 NFKBIA TAGLN UROD COL4A1 CD3D LAT DTYMK COTL1 TRAM2 FSTL3 AKR1C2 LIMA1 FTL MYH9 ADISSP GSTA2 ACCS ACADL LGALS12 TNFAIP3 ZFP36L2 CAST RNASE4 TMEM35B PRKCH C11orf24 MCAM LGALS9 SLC1A5 ALAS2 PFKFB3 SP140L GCHFR CD5 MMP10 TK1 KRT16 SLITRK4 UGT2B10 RPL22L1 IL16 BPIFB1 EPHB4 ARHGAP4 ELF4 AGPAT2 MEOX1 HFE ACVR1C GPR146 VCAN KIF22 PML ABCA6 TNFRSF12A KCNQ2 SLC5A9 HLA-DQA2 NPM3 AGR2 PNLIP NPY1R FGF7 COL3A1 APOA2 HLA-DRA AIFM2 ADA MLXIPL HRG TRPV2 UGT1A6 ARID5A PRC1 NR3C1 MYH6 PTPRE GSTK1 PPY GINS1 LIN28A FOXM1 SMIM3 DEF6 PLK1 LILRB4 CXCL2 UNC45B CLEC2B CLDN18 ARPC3 ARPC2 ARRDC2 XDH TNXB ATP8B4 PLAUR SP110 ANGPTL2 VIL1 ECH1 NNMT PCK1 CCNF ADSL LEPROT S100A8 NATD1 DOCK11 IL15RA CKS2 HBB ABHD15 SELENBP1 SIVA1 GDF15 LBR FMO5 ATP2A3 CD300A RPS2 PRXL2C ADAMTS2 MS4A7 STXBP2 MXRA5 SECTM1 CYTIP CD53 LAMA4 MS4A6A TXNIP DBF4 RCSD1 POU5F1 CD86 SAT1 FCGR3B ATP8B1 CD83 REG3A EVI2B PTGER4 LPAR6 ACE DPP4 RPS19 CD68 CD37 PIK3CD CCR7 CRP CLDN7 AHSP PECAM1 EPCAM APCS TMEM243 TAL1 CNR1 PTPN7 MMRN2 DMGDH CLDN4 LAMB1 RTKN2 NNAT KRT23 UGT2B4 PLEKHG2 PPP2R1B MYL9 IGF1 GSDMD NFATC2 CSPG4 SIRPB1 TRIM71 RAB32 SEC11A MASP2 FUCA2 RPS14 MZB1 AURKA TPST2 ALDH3A1 NR5A2 IRAG2 HEBP1 HLA-DRB1 S100A11 MS4A1 CRLF3 CDC6 RPS18 CPM ELMOD3 FNDC4 MCM2 POLQ CSF2RA CXCL8 APOL3 CD34 HLA-DMB CHEK1 UGT1A1 SERPINA1 SCUBE2 ESRP1 CPS1 IMPA2 NLRC5 MX2 FMO2 ITGAX PTAFR VAMP8 MBOAT1 SLA BTK RPL18A MYO1C FAM114A1 KHK KLF10 EIF6 VNN1 KDELR3 DIPK2B MUC21 TNFSF8 PLAU NINJ1 C1orf162 HSPA6 FGB RPS3 AGMAT PCED1B ARHGAP20 BTG3 PRDM1 APLNR MMP9 NCAPH IGSF6 SCRN2 COL15A1 KRT14 LOX IL27RA HPS1 COL1A2 ALDH1B1 H4C3 APEH CD99 TMC8 CYP3A5 COL4A2 ACTB TSPAN15 LRP1 IL6R PCLAF SSR4 HMGA2 GABRP P2RY10 SST HSPA12B FGG NLRP1 TMEM200B NEXN APOL6 CXCL14 VRTN HBA2 TNS4 IGFLR1 S100A10 NAPRT DTL SLFN13 REG1A CST7 RAP2B TIE1 C14orf180 DDR2 STAT6 APOBEC3C S100A2 MBNL1 BTNL9 SEMA3G ASF1B HAS2 PRTN3 PKLR IFITM1 ELANE SERPINB2 PDE11A TMSB10 MMP17 BTG1 CDK6 S100A12 P2RY8 RBM3 NR1H3 CFTR HSD17B13 ADCY4 NRM SELL KLF11 PLA2G7 RELB CLDN1 F2RL1 GREM1 IKZF3 ITGB2 MYD88 CD3E PRF1 ZNF217 PIK3CG PTGFR LCP2 RASA3 ITGAM KRT6B RGS10 FZD4 FST CALCRL VAT1 APELA GCLM MCM5 ERAP1 NUSAP1 MAFB C19orf12 LRRC8C APBB1IP UCP2 MPO BMP6 GIMAP1 SPINK1 CARD6 ANXA5 MRPL37 COL14A1 ATG16L2 CXCL12 XIRP1 CCR1 ITGA11 PSME1 CDH5 SLC66A3 ADAMTS15 SCNN1A CDCA5 CDKN2C HLA-DMA LTV1 SHANK3 LAMC2 PFKFB1 ITK CENPF AMBP TONSL TRIM5 GRK3 IRF8 KRT13 SLC16A5 GLMP FOS PDE2A CD93 THEMIS2 ORMDL2 PTGES IKBKE STX11 PCOLCE2 COL1A1 KIF11 F5 RASAL3 HMMR SLC30A10 TP53I3 TMEM131L IMP4 CIB1 SAA1 RBMS1 CENPE RAB25 LCK C9orf78 ALDOB DLGAP5 PLIN4 BUB1B PLOD1 KLHL6 FGR XAF1 KLF8 IKZF1 BOP1 CD74 FGD5 MYC SLC17A9 GNAI1 UGT2B15 SGO2 ZWINT IL7R GALNT15 ZC3HAV1 SLFN11 IFI35 HMOX1 SLC22A3 SELP CCDC69 CIMIP1 MEST NEURL1B CYB5A REEP4 GALNT5 TMEM45A CDT1 CASP8 OAS1 HOXB3 PNPLA2 USP3 ADH7 AGTR1 ZDHHC12 CLIC2 DIO1 ISG20 CD248 SKAP2 CDH1 MBNL3 HSD17B11 ITGB7 PDK4 SLC25A1 CHIT1 GLIPR2 POSTN NFAM1 GBP2 RSAD2 CRHBP HLA-DPB1 PKD1L2 CISH SMPDL3B PTGER3 IFI44 ADGRF1 VAMP5 AOX1 LPXN ADAM12 TENT5C CLIC1 IGFBP2 SINHCAF SLC29A1 MELK LILRB2 C5AR1 ARHGAP30 PLEKHG6 CENPH LAD1 RNF135 MICA LAPTM5 ABRACL E2F1 FKBP11 TMSB4X CES1 LST1 MMP12 LYZ HLA-E GIPC2 OASL PARVG PRSS1 IGFBP4 CALD1 GABRE CDCA4 IGF2BP3 OCLN CDH13 H2BC12 SYTL1 SOX7 SRGN TREX1 BANK1 ARHGEF6 CDCA8 MMP2 GPIHBP1 CXCL9 CALB2 TSPO BTN3A3 MAD2L2 PLK3 ENPP1 FOXP1 MFAP5 ABCC6 TNFAIP8 WDR74 RNASET2 B3GNT2 MMD ITGB1 TSPAN14 CPVL LEF1 LEP MSRB1 NOP16 PUM3 LCN2 CD79A VAV1 HLA-DQB2 FAH HMBS CTSC NFKBIZ HNMT ZFP42 PLCB2 HSD17B10 FCN1 BPIFB4 HTRA3 RNF130 HLA-A TLN1 SYNPO NDC80 SHKBP1 DPT HCST CPPED1 TEK CLMP SLC16A7 DOK2 PIM2 SLIT3 RFTN1 FGD3 GCH1 CAVIN1 MDFI RCN3 MAD2L1 PEAR1 CAVIN2 LHX6 NCF4 SLC6A14 KCNN4 DYNLT1 CPA3 MAP7D3 GPR65 TMPRSS2 MMP11 FECH TIMM10 TLR2 SPON2 EEF1B2 ACSM5 ZNF394 WNT11 TCIRG1 ANXA2 AGXT PPP1R1A FREM1 FGL2 SAMHD1 KCNJ15 PECR SERINC2 MKI67 ETHE1 KCNQ1 FASN TNFRSF25 DUSP6 STK17B KRT6A PCSK9 AKR1C3 LGALS1 PHYKPL FMNL1 KCNA3 DRAM1 NUDT1 MACC1 HLA-F CST1 GPAT3 NID1 CCNB1 ITIH5 TBX15 SVEP1 ACAP1 TRPM8 KIF26A PRSS3 RESF1 ELK3 TDO2 SP100 TRHDE ACOT2 EBF2 HSD3B7 NID2 BTN3A1 TAP1 HLA-DPA1 GPX8 TUBB6 PRKCD TGFBR2 CSF3R SHC1 TGFBR3 PTX3 CYBA MYCT1 LAT2 RUNX3 TBC1D10C ADCY6 FPR3 SCN4B ADGRE2 PLOD3 CD84 MMP7 TKT TES SPRR3 CLDN2 AGRN CA4 HBM CXCR4 MEDAG HMGB2 DAPK2 ADIRF SPI1 LTF ZC3H12A CASP4 ITGA7 APRT TAPBPL OPN3 TRAF3IP3 BAK1 HBD CDC20 CCL5 UBA7 FLNA ISG15 UBE2T XBP1 IGLL5 CD2 PPM1M HSPG2 AGTRAP THBS1 ACO1 SLC25A39 CLEC2D ITGB3 KLF6 CDKN2B PARP15 UGT2B7 PIM1 GASK1B APEX2 AVPR1A IFRD2 TRAF5 CEP152 AREG KCNK6 SLC25A20 PLAAT5 TRIM56 PILRA HEBP2 BIRC5 EHD1 TNIP1 KRT8 SERPINB3 VSIR CD109 ITIH1 SLC25A43 ANO9 MAPKAPK3 GPD1 ETS1 RRM2 S100A16 ESYT1 CCND3 BIN2 CARD11 ABT1 MYCL SUMF1 HP PSMB10 TNC MEOX2 SLC7A7 IL1RN DDX21 SLC2A2 GMFG PTPN6 SLC19A3 CXCL17 GPAM LOXL2 SAA2 KRT18 SLC50A1 FPGS PRSS2 RHOH IFI30 C8A DAPP1 PSMD9 THOC6 HACD4 S100A6 APOB STAT4 TESPA1 MUC13 CDK1 TYMP SERPINH1 FHL1 LOXL4 RASSF5 SACK1B EREG IL17RA PLIN2 ZNF581 THRSP LUM ALG3 SH2D3C PC SPPL2A ZNF366 LPAR2 SEC13 NR4A2 PFN1 AEN RMI2 KIF20A LGALS3 SCN4A MMP13 PRKAR2B CD151 NKG7 CNN2 TLR1 GAB3 GHR TESC ABCG8 TMC5 CYP1A1 FCER1G STK17A ABCG5 FLT4 RORC FN1 MGLL PTPRCAP SDF2L1 CTHRC1 GPC3 RCL1 SPRR1B VDR TRIP13 C16orf54 FBLN2 BMP1 TRAT1 ERV3-1 CEBPA SEMA3C FBXO7 PABPC1 TNFAIP2 SAMSN1 LIPE BAZ1A MPEG1 EIF1AY SKAP1 SASH3 CAV2 TM4SF18 RETSAT SEC24D DDX28 PLP2 ADAMTS12 KRT1 SLC7A6 CARD8 CYB561D2 DGAT2 BPGM NOTCH3 ARHGEF15 CYB5R3 ICAM2 DDOST ARHGAP25 TMEM179B LSP1 NMB PARP8 TYRO3 CIDEA EMP1 TMEM132C COL6A2 IL1B COL6A1 GLIPR1 IQGAP3 RASSF3 ARHGAP27 DGAT1 C4BPA AQP3 JAML CAPG CORO1C TTK MAN1A1 COL26A1 IRAK3 AR GC CD28 FPR1 PLEKHG5 SLC43A1 DDX39A NFE2L3 ELOVL5 BPIFA1 ADAM33 ADAMTS5 IRF4 RIN3 GZMA CPED1 KIF20B KIF4A BUB1 RPS5 BCL11B PMAIP1 TMC6 RBP4 EPB42 GPSM3 NOTCH4 IFI16 RNF149 SH3BGRL3 MCM6 TFEC INPP4B CDK4 CAMK4 TBXAS1 KIF14 STEAP1 P3H1 RILPL2 ST6GALNAC4 COL8A1 PGGHG NME4 MR1 SPRR2A LPCAT3 FLNC PKN3 LRRC25 DOK1 B3GNT3 FABP1 FXYD5 TRIM58 B2M FOSB WDFY4 GBE1 AOC3 CYP8B1 NCF2 AURKB IL17RE NR1I2 CPXM1 ASPM CAT SORBS1 SPN UGT1A9 CDCA7 TUBB BST2 CD4 GIMAP8 LIMS1 AP1M2 KLF4 HTATIP2 S100A14 ARHGAP15 TRABD PIGR PIK3IP1 CHAF1A TSPAN2 ESRP2 DOK3 APOBEC3G RBP7 ITGAL PHLDB1 C4BPB PAPSS2 CHRDL1 LMNA CXCL5 SHMT1 CALU KRT19 DSG3 PLXNA4 PTPRC CYYR1 CTSS NECAP2 STING1 PSMB8 POLR1H CRABP2 PRDX4 RACK1 FERMT3 ASPA FCGRT CLP1 SLC11A1 RIPK2 LTB PNLIPRP1 HCLS1 CENPN MSMB CD164 SNAI2 ADA2 TIMP1 POF1B CD247 MASTL SRPX2 ARPC1B CRIP1 HGD GLYCTK CD55 ACSS2 ERG KIF2C MYBL2 CCDC3 CCL20 AHSG TNFSF13B IL2RG SERPINC1 LAMC1 EDEM2 TCF19 CD44 PYCR1 EBF3 CHIC2 ADRB2 NAT1 MFAP2 MPZL3 DLC1 SLC31A2 DPPA4 VKORC1L1 ADH1B NPR1 SPARC LIMD2
Column: ACEL-20-e13280-s008.xlsx-Table_S3_Related_to_Fig_S4-Unnamed_6
Caption: distribution of total counts among samples, which we used to remove low‐expressing samples (Figure **S1**)  Tables S1 and S12  Click here for additional data file

Paper: PMC7811842 (part 2 of 7)
